Gene lists read by software from the paper's tables and supplementary files (Rummagene). Names were converted to human gene symbols, whatever the organism studied; row order is not kept.

Genes (6): CXCL12, GAPDH, MKI67, MMP2, VEGFA, VWF
Column: 41598_2025_25381_MOESM1_ESM.pdf-4-Gene

Paper: PMC12644823
